Source: Rummagene, which extracts columns of genes from supplementary tables. Genes are given as human symbols even where the study used another organism, and not in the table's order.

Genes (46): ATR, BABAM1, BLM, CANX, CDK6, CEP170, CHEK1, CLCC1, CLPTM1, CNOT3, CXADR, DNMT1, DYNC1H1, EGFR, EPHA2, EPHA7, EPHB4, ERCC4, FAS, GTF2I, HAX1, ITGB4, KAT5, LETM1, RP2, RPL15, RPN2, SCAMP3, SLC7A5, SPTLC1, SRSF3, STK11IP, TAP1, TARS1, TNFRSF10A, TNKS, TNKS2, TOPBP1, TRPC4AP, UBR5, USP15, USP2, USP33, USP34, USP8, ZNF638
Column: viruses-15-02356.nxml--Protein
Caption: in which an appreciable proportion (37%) of those identified contained the amino acid sequence (**Table 1**)  Ad5 E1B-55K binding proteinsCEP170CNOT3Cullin 5hnRNPRIntegrin α3 (ITGA3)mSin3aMYCB2SQSTM1 (p62)SRSF3UBR5USP8USP15USP34ZNF638BLMDNA ligase IVNBS1 (NBN)p53Tab182 (TNKS1BP1)TIP60TOPBP1AAV Rep52AAV Rep68AAV CapsidTNFRSF10ARP2CLPTM1PDGKRBFASCXADREPHA7STK11IPTRPC4APCLCC1BABAM1HAX1SCAMP3SPTLC1EGFRRPN2ITGB4TARSCANXEPHA2EPHB4RPL15GTF2ICDK6hnRNPUSLC7A5TAP1DYNC1H1ATRCHK1CSB (ERCC6)DNMT1LETM1TNKS1TNKS2USP9USP33XPF

Paper: PMC10747525
